Gene lists read by software from the paper's tables and supplementary files (Rummagene). Names were converted to human gene symbols, whatever the organism studied; row order is not kept.

Genes (1001): A2M, ABCA13, ABCA7, ABCA8, ABCB1, ABCB10, ABCB4, ABCC4, ABCC9, ABCD3, ACAA2, ACACA, ACAP1, ACTG1, ACTN4, ACTR1B, ACTRT2, ACVR1, ACVR2A, ADGRB3, ADGRE2, ADGRF5, ADGRL1, ADHFE1, AFF2, AFTPH, AGAP5, AGBL1, AGBL2, AGTR1, AHCTF1, AIG1, AIRE, AK9, AKAP8, ALDH1A3, ALDH5A1, ALKBH1, ALOX12B, ALPK3, ALS2, AMACR, AMPD1, ANKFN1, ANKRD12, ANKRD18A, ANKRD30B, ANKRD36C, ANKRD49, ANKS1A, APAF1, APOA1, APP, APPL1, AQR, ARFGEF1, ARHGAP30, ARHGAP36, ARHGAP39, ARHGAP5, ARHGEF1, ARHGEF39, ARHGEF7, ARID1A, ARID1B, ARMC12, ARMC3, ARMC9, ARSK, ASB15, ASNS, ASTL, ASTN1, ASXL1, ATAD2B, ATG2B, ATMIN, ATP11A, ATP11C, ATP1A2, ATP1B3, ATP1B4, ATP2B3, ATP2B4, ATP4A, ATR, ATRX, ATXN7, ATXN7L3, AUP1, AXL, AZI2, B3GALT5, BACH2, BAIAP2L1, BAZ1A, BAZ2A, BBX, BCAN, BCCIP, BCL10, BCL9, BCL9L, BCLAF1, BEND3, BID, BLM, BLOC1S2, BMP4, BMP5, BORA, BPIFA3, BRAF, BRCA1, BRCA2, BRD4, BRINP1, BRINP3, BRIX1, BTBD1, BUB1B, BUB3, C12orf71, C1orf116, C1orf210, C21orf58, C22orf42, C8A, C9orf72, CA9, CACHD1, CACNA1A, CACNA1B, CACNA1C, CACNA1D, CACNA2D1, CACNB2, CADPS2, CAMSAP1, CANT1, CASP8, CASP8AP2, CASP9, CASQ2, CCAR1, CCDC122, CCDC141, CCDC150, CCDC181, CCDC197, CCDC30, CCDC39, CCDC50, CCDC60, CCNH, CCSER1, CD101, CD109, CD244, CD5L, CDC40, CDH11, CDH26, CDHR1, CDHR4, CDK12, CDK13, CDK5RAP3, CDKL2, CEACAM20, CECR2, CEP152, CEP192, CEP295, CEP41, CFAP43, CFAP57, CHCT1, CHD3, CHD7, CHD9, CHORDC1, CHRM2, CHRNA4, CHST11, CHST9, CIART, CIB2, CILP, CIP2A, CKAP5, CKMT2, CLDN18, CLIP2, CLSTN3, CLTC, CNN1, CNNM2, CNOT1, CNR1, CNST, CNTN2, CNTN4, CNTN6, CNTNAP2, CNTNAP5, COG1, COG2, COL14A1, COL19A1, COL24A1, COL25A1, COL3A1, COL4A2, COMMD2, COMMD4, CPEB2, CPLANE1, CPNE8, CPS1, CPT1C, CRABP1, CRACD, CRBN, CRLF1, CRYL1, CSPP1, CTNNBL1, CTNND2, CUX1, CXorf38, CYP24A1, CYP27A1, CYP2A13, CYP2C19, CYP3A5, CYP4A11, CYP4F8, CYP4X1, CYRIB, CYTIP, DAB1, DAPK2, DCAF8, DCUN1D4, DDX11, DDX17, DDX20, DDX21, DDX43, DDX5, DEFB125, DENND2B, DENND4B, DENND5A, DENND5B, DGKD, DHRS12, DHX57, DHX8, DIAPH2, DIPK1A, DIPK1B, DLC1, DLG2, DLGAP5, DMGDH, DNAH14, DNAI7, DNAJB9, DNTTIP1, DOCK4, DPP6, DSC3, DSCAM, DUSP19, DYNC1H1, DYRK1A, DYTN, DZIP1L, EBAG9, EEF1AKMT2, EFCAB14, EFR3B, EFTUD2, EHD1, EIF2AK4, EIF2S2, EIF4ENIF1, ELAPOR2, ELAVL3, ELL2, EMP1, ENAH, ENPP3, ENTHD1, ENTREP1, EOGT, EPHA6, EPHB1, EPHB3, EPHX3, EPS8L3, ERBB4, ERG, ESPN, ESYT1, ETV1, ETV7, EXD2, EXO1, FAAH, FAM219B, FANCI, FAP, FARSB, FAS, FASTKD1, FBN1, FBRSL1, FBXL13, FBXW10B, FBXW7, FCN1, FGF6, FHIP2A, FIBP, FKBP2, FLG2, FLNA, FLYWCH2, FMNL2, FOXP2, FPGT-TNNI3K, FRMPD1, FRMPD2, FRY, FUNDC2, FXYD3, GADL1, GALNT3, GALNTL5, GART, GBE1, GBF1, GCGR, GCLC, GDAP1, GEN1, GFI1, GIMAP2, GIPR, GLB1, GLB1L3, GLIPR1L2, GLIS3, GMPS, GNA14, GNAI2, GNL2, GNRH1, GOLGA2, GOLGA6B, GOLIM4, GON4L, GPATCH8, GPNMB, GPR139, GPR156, GPR174, GPRASP2, GPSM2, GREB1, GREB1L, GRHL1, GRID2, GRIPAP1, GRM5, GTF2A2, GUCY1A2, GYS2, H2AC12, H2BC12, H2BC14, H2BC9, H3C2, H4C13, H4C8, HBG2, HBP1, HCFC1, HCRTR2, HEATR5B, HECW2, HHLA1, HK1, HLA-DOA, HNF1B, HNRNPA2B1, HNRNPH2, HNRNPH3, HNRNPK, HNRNPU, HOOK2, HPN, HPSE, HRAS, HSF4, HSPBAP1, HTR2C, HUS1B, HUWE1, ICE1, IFNA2, IFT52, IL12A, IL1RAPL2, IMMT, INHA, INPP5B, INTS12, INTS3, INTS8, INTU, IPCEF1, IST1, ITFG2, ITGA2B, ITGAD, ITGAV, ITGB3, ITPKC, ITPR2, JADE3, JAG1, KAT6A, KCNJ15, KCNK2, KCNN3, KCTD14, KHDRBS1, KIAA0319L, KIAA1614, KIF16B, KIF1C, KIF24, KIF26B, KIF2C, KIF4A, KIFC2, KLHL1, KLHL12, KLHL5, KMO, KPNA3, KPRP, KRT38, KRT82, KRTAP1-1, KRTAP10-2, KY, KYAT3, L3MBTL1, LAMA4, LASP1, LAYN, LCE3C, LCN10, LCOR, LCP1, LDHC, LEMD2, LEPR, LEUTX, LGALS13, LIG1, LIN9, LIPH, LNX1, LOXHD1, LPP, LRGUK, LRIF1, LRP6, LRRC37A3, LRRC8C, LRRK2, LRTM3, LSM14A, LTV1, LXN, MAGEA10, MAGEC1, MAMLD1, MAN2B1, MANSC4, MAP3K15, MARCO, MAST4, MAT1A, MAVS, MBD5, MBTPS1, MCM6, MDP1, MED12L, MEGF11, MEIS2, MFN1, MGRN1, MICALL1, MICB, MIEF1, MIPEP, MMEL1, MMP17, MMP8, MMS22L, MMUT, MOV10L1, MPP1, MPP4, MROH1, MROH2B, MROH5, MRPS11, MSANTD3, MSH2, MSH6, MSI2, MT2A, MTHFD1, MTM1, MTMR4, MTOR, MTSS2, MYBPC3, MYEOV, MYH15, MYH2, MYH4, MYLK, MYO10, MYO1C, MYO3A, MYO9B, NAALADL2, NAPA, NAT10, NBN, NBPF11, NBPF9, NCAPD2, NCF1, NCKAP5, NCOR1, NCSTN, NDUFA1, NDUFC2, NEBL, NECTIN3, NEFL, NELFE, NEXN, NF1, NF2, NFATC4, NIBAN3, NKAPD1, NKX2-6, NLRP4, NLRP5, NMNAT1, NOL11, NOTCH2, NOTCH3, NPY4R, NR2F1, NR4A1, NRIP1, NRP2, NSD1, NSD3, NT5DC3, NTF3, NTF4, NTSR2, NUDT16, NUP107, NWD2, OAZ1, OCSTAMP, OGG1, OLFML3, OR10G4, OR11G2, OR2L3, OR2T3, OR2T8, OR4D6, OR52J3, OR52W1, OR5K4, OR5P2, OR5T1, OR6C2, OR6C74, OR6X1, ORC2, OSBPL3, OTOA, OVCH1, OXSR1, P2RX1, P3H3, PADI3, PAFAH1B3, PALM, PAN2, PANK4, PAPOLA, PAPPA, PAPPA2, PARD3B, PARK7, PARP9, PCCA, PCDHGC3, PCNX1, PCP4, PCYOX1L, PDCD11, PDCL3, PDE10A, PDE3B, PEAK1, PEG3, PELI1, PHACTR3, PHEX, PHF1, PHLDA3, PI16, PIGR, PIGS, PIK3R3, PIKFYVE, PIWIL1, PIWIL3, PKD2L1, PKP3, PLA2G4A, PLA2R1, PLAC9, PLEKHA6, PLEKHM3, PLET1, PLOD3, PLXNA2, PLXNA3, PM20D2, PMP2, PNLIP, PNO1, POGZ, POTEA, POTEG, PPEF2, PPFIA4, PPIA, PPM1A, PPM1B, PPP1R12A, PPP1R15A, PPP1R1B, PPP2CB, PPP2R2A, PPP2R3A, PPP4R2, PPP4R3B, PPP4R4, PRAMEF14, PRAMEF4, PRDM14, PRDM9, PREX1, PREX2, PRF1, PRG4, PROM1, PROS1, PRP4K, PRR11, PRRT3, PRSS1, PRSS35, PRUNE1, PSPH, PTBP3, PTEN, PTPN3, PTPRF, PTPRT, PUS7, QNG1, QRICH2, QSOX2, RAB31, RABGEF1, RAD21, RAD54B, RALGAPB, RAPGEF6, RASGEF1C, RASGRP3, RASIP1, RB1, RBBP8, RBM7, RBMXL1, RBP2, REC8, REN, RET, REV1, RFC1, RFNG, RFX5, RGPD4, RGPD8, RGS22, RHOT1, RIC3, RIMBP3, RLN1, RMDN1, RNASET2, RNF111, RNF128, RNF40, RNF6, ROCK1, RORC, RPAP2, RPGRIP1, RPRD2, RPS2, RPS29, RRAGD, RSAD1, RTL1, RTN3, RUNX1, RUNX1T1, S100A3, SACK1A, SALL1, SAMD9L, SASH1, SBNO1, SCAF11, SCAF8, SCN1A, SCN5A, SEC22A, SEC24C, SELENOS, SEMA4A, SEMA4C, SEMA6A, SEMG1, SGCE, SH3BP5, SHARPIN, SHE, SHISA4, SIRPA, SIRPG, SLC12A7, SLC14A1, SLC15A2, SLC16A5, SLC1A7, SLC22A10, SLC22A2, SLC24A4, SLC25A43, SLC28A1, SLC28A3, SLC39A12, SLC39A7, SLC40A1, SLC4A11, SLC4A3, SLC4A4, SLC4A5, SLC5A6, SLC6A12, SLC6A14, SLC8A2, SLCO1C1, SLCO4A1, SLIT2, SLTM, SMAP1, SMARCAD1, SMC6, SMG1, SMIM26, SMURF2, SNAP25, SNN, SNRPN, SNW1, SNX17, SNX25, SOX15, SP100, SPAG5, SPANXN2, SPATA2, SPATA31C1, SPATA31C2, SPATA31F1, SPECC1L, SPG7, SPHKAP, SPINK5, SPON1, SRRM4, SSRP1, SSX5, ST3GAL6, STARD9, STK10, STK38L, STMND1, STRIP1, STX3, STXBP5, SYDE1, SYNDIG1, SYNE4, SYNM, SYT10, SYT11, SYTL2, TACC3, TAFA4, TARS1, TARS3, TAS1R2, TBC1D17, TBK1, TBX15, TBX20, TCF20, TCF3, TCF7L2, TCHHL1, TCP1, TDRD7, TENT5D, TFDP3, TGOLN2, THBS4, THNSL1, THSD4, THSD7A, THSD7B, TIAL1, TLCD4, TLR3, TMCO4, TMEM132C, TMEM140, TMEM150B, TMEM212, TMPRSS15, TMTC3, TNFRSF10D, TNFSF14, TNN, TNRC6C, TOGARAM1, TOMM6, TONSL, TP53, TP53I3, TPM4, TPP2, TPR, TPTE2, TRAM2, TREML2, TRIM24, TRIM41, TRIM58, TRIM6-TRIM34, TRIQK, TRMT2A, TRO, TRPA1, TRPM1, TRPM3, TRPV5, TRPV6, TSPAN12, TSPAN2, TTC13, TTC24, TTC28, TTC7B, TTF2, TUBB8, TYR, TYRO3, TYW1, U2SURP, UBE2F, UBE2G1, UBE3A, UBTF, ULBP2, UNC13B, UNK, UPF2, URB1, USE1, USF3, USP28, USP38, USP7, USP9X, UTP11, VAMP1, VAPB, VASH2, VAV1, VEPH1, VN1R5, VPREB3, VPS33B, VPS35L, VSTM5, VWCE, WAC, WASHC2C, WDR13, WDR76, WDSUB1, WSB1, WWP1, XPNPEP2, XRCC2, XRN1, YIPF6, YY1AP1, ZBBX, ZBED8, ZC3H12A, ZC3H13, ZCCHC2, ZDHHC11, ZEB2, ZFAND5, ZFPM2, ZMIZ1, ZMYM4, ZNF106, ZNF17, ZNF22, ZNF251, ZNF277, ZNF285, ZNF292, ZNF33B, ZNF341, ZNF385B, ZNF407, ZNF433, ZNF486, ZNF502, ZNF526, ZNF528, ZNF536, ZNF541, ZNF547, ZNF561, ZNF582, ZNF600, ZNF676, ZNF721, ZNF761, ZNF77, ZNF770, ZNF844, ZNF85, ZNF91, ZRANB1, ZSWIM8
Column: 10552_2022_1574_MOESM4_ESM.xlsx-Table_S3-Unnamed_1
Caption: Supplementary file4 (XLSX 243 kb)

Genes (1892): A2M, A2ML1, AACS, AARS1, ABCA13, ABCA3, ABCA7, ABCA9, ABCB4, ABCB5, ABCC1, ABCC10, ABCC5, ABI3BP, ABL1, ABL2, ABLIM2, ACACA, ACAD10, ACADSB, ACAP1, ACCSL, ACE, ACIN1, ACKR2, ACOX2, ACOX3, ACSF2, ACSF3, ACSM1, ACSS1, ACTN2, ACTN4, ACTR8, ADAM17, ADAMTS1, ADAMTS13, ADAMTS17, ADAMTS18, ADAMTS2, ADAMTS20, ADAMTSL2, ADAMTSL3, ADAMTSL4, ADCY10, ADCY2, ADCY7, ADCY9, ADGRD2, ADGRE2, ADGRF3, ADGRF5, ADGRG6, ADGRL1, ADGRL4, ADGRV1, ADIG, ADPRHL1, AFAP1L2, AFF2, AGAP1, AGAP5, AGAP9, AGBL1, AGO2, AGO4, AHCTF1, AHCYL1, AHRR, AIG1, AKR1C1, AKT3, ALDH18A1, ALDH3A1, ALDH5A1, ALK, ALLC, ALOX12B, ALOX15, ALPK2, ALPK3, ALPP, AMBRA1, AMOT, ANGEL1, ANK1, ANKFN1, ANKFY1, ANKHD1-EIF4EBP3, ANKRD18B, ANKRD36C, ANKRD6, ANO2, ANO4, ANO8, ANO9, ANPEP, ANXA3, AOAH, AP2M1, AP3D1, APBB2, APC, APC2, APCDD1, APCS, APLP1, APOB, APOBR, APP, AQP12A, ARAP1, ARAP3, ARFGEF3, ARHGAP10, ARHGAP17, ARHGAP21, ARHGAP27, ARHGAP29, ARHGAP30, ARHGAP35, ARHGAP39, ARHGAP4, ARHGEF1, ARHGEF11, ARHGEF17, ARHGEF2, ARHGEF28, ARID1A, ARID3B, ARL11, ARMC7, ARMC8, ARRDC3, ASAP1, ASAP2, ASB13, ASCC2, ASH1L, ASL, ASPH, ASTL, ASXL1, ATAD3B, ATF5, ATG2B, ATM, ATP10A, ATP10B, ATP10D, ATP13A1, ATP1A1, ATP1A3, ATP1B4, ATP2B2, ATP2B4, ATP4A, ATP4B, ATP6AP1, ATP6V0A1, ATP6V1B1, ATP7A, ATP7B, ATP8B1, ATP8B2, ATP8B3, ATP9A, ATR, ATXN1, ATXN1L, ATXN7, ATXN7L1, ATXN7L3, AXIN1, AXL, B4GALNT3, B4GALT1, BACH2, BAIAP2L1, BAZ1B, BAZ2A, BAZ2B, BCAR1, BCAS1, BCAT1, BCAT2, BCL2A1, BCL6, BCL9, BCL9L, BCOR, BCORL1, BDKRB1, BEST3, BEX2, BFSP1, BLTP3A, BMF, BMP5, BMPER, BNC2, BPIFA3, BPTF, BRCA1, BRD1, BRD4, BRD9, BRF1, BRINP2, BRPF3, BSDC1, BSPRY, BTBD18, BTBD19, BTN1A1, C11orf16, C12orf42, C1R, C1orf116, C1orf94, C22orf42, C4orf17, C4orf50, C4orf51, C6orf118, C7, C8orf74, CA5A, CA9, CABP5, CACHD1, CACNA1A, CACNA1B, CACNA1C, CACNA1D, CACNA1E, CACNA1I, CACNA2D1, CACNA2D2, CACNA2D4, CACTIN, CAD, CADM3, CAMK1G, CAMTA1, CAMTA2, CANT1, CAPN1, CAPN11, CAPN12, CAPN15, CAPN2, CAPRIN2, CARD11, CARD8, CARS1, CASD1, CASKIN1, CASP1, CASP5, CASP7, CBLB, CBLL1, CBX4, CBX8, CCAR2, CCDC136, CCDC137, CCDC144A, CCDC180, CCDC22, CCDC66, CCDC68, CCDC87, CCNL1, CD163L1, CD1E, CD34, CD44, CDC14C, CDC5L, CDCA7L, CDH1, CDH11, CDH20, CDH8, CDHR1, CDK11A, CDK13, CDK16, CDK5RAP1, CDK5RAP2, CDKAL1, CEACAM20, CEACAM21, CECR2, CELA2A, CEP112, CEP131, CEP162, CEP170, CEP295, CEP72, CEP95, CES1, CFAP43, CFAP47, CFAP57, CFAP74, CFP, CGN, CHAF1B, CHCHD5, CHD1L, CHD3, CHD4, CHD5, CHD6, CHD7, CHRFAM7A, CHRM5, CHST15, CIC, CILP, CIMIP2A, CIT, CKAP2L, CKAP5, CKM, CLASP1, CLCA1, CLCC1, CLCN2, CLDN16, CLEC10A, CLEC9A, CLIC1, CLIP1, CLK2, CLK3, CLTCL1, CLUH, CNBD2, CNGB1, CNOT1, CNOT3, CNR1, CNTLN, CNTN2, CNTN6, CNTNAP1, CNTNAP2, CNTNAP3, CNTNAP4, CNTNAP5, COG1, COG2, COL10A1, COL11A1, COL16A1, COL20A1, COL23A1, COL25A1, COL4A1, COL4A3, COL5A1, COL5A3, COL9A2, COLGALT1, COMP, CORIN, COX15, CPE, CPEB2, CPEB3, CPED1, CPNE4, CPNE9, CPXM1, CPZ, CR2, CREBBP, CRELD1, CRIM1, CRNN, CRYBA1, CRYZ, CSF1, CSF3R, CSPP1, CSTF3, CSTPP1, CTNNA3, CTR9, CTSL, CTTNBP2, CTU2, CUL4B, CUL7, CWF19L2, CYBRD1, CYP27A1, CYP2A13, CYP2A7, CYP2D6, CYP2S1, CYP2W1, CYP4F12, CYP4F8, CYP7A1, DAAM2, DAB2, DAGLA, DAND5, DAP3, DAPK1, DAPK2, DCAF12, DCAF8L1, DCLK2, DCTN1, DCTN2, DDR2, DDX11, DDX17, DENND2A, DENND2B, DENND3, DENND4B, DENND4C, DENND5B, DEPDC5, DGKD, DGKE, DGKG, DHRS13, DHRS2, DHTKD1, DHX30, DHX38, DHX57, DIAPH1, DIAPH3, DICER1, DIP2A, DLAT, DLC1, DLEC1, DLG2, DLGAP1, DLGAP5, DLX5, DMGDH, DNAH6, DNAJB5, DNAJC14, DNAJC6, DNM1, DNM3, DNMT3A, DOCK1, DOCK9, DOK2, DPP6, DSCAM, DSCAML1, DUOX1, DUS1L, DYNC1H1, DYRK1A, DYRK4, DYTN, DZIP1L, DZIP3, E2F8, EAPP, EEA1, EEF2K, EEIG1, EFHC2, EGFLAM, EGFR, EGLN1, EHBP1L1, EHD1, EHMT1, EI24, EIF2AK3, EIF2B5, EIF3G, EIF3I, ELAC2, ELAPOR1, ELAVL3, ELFN1, EMC2, EML3, EML5, EML6, ENOX1, ENPP2, ENPP3, ENTPD8, EOGT, EPAS1, EPB41L3, EPC2, EPHA7, EPHB1, EPHB2, EPHB3, EPHB6, EPN2, EPS8, EPS8L3, EPX, ERCC6, ERG, ERICH3, ERLIN2, ERN2, ESF1, ESPL1, ESPN, ESRP1, ESYT1, ETS2, ETV1, ETV3, ETV6, EXD3, EXOSC10, EXPH5, EXT2, EYS, F13A1, F5, FAABTP, FAAH, FAHD2B, FAM120C, FAM131A, FAM135B, FAM161A, FAM161B, FAM184B, FAM185A, FAM186A, FAM227A, FAM47A, FAM47B, FAM47C, FAM86B1, FAM9A, FAN1, FANCD2, FARP1, FARP2, FBL, FBLN1, FBLN2, FBN1, FBRSL1, FBXO11, FBXO24, FBXO44, FBXW10B, FCHSD1, FCN1, FCRL2, FCRL5, FER1L5, FERD3L, FGD2, FGD5, FGD6, FGFR2, FHIP1A, FHIP2A, FHL3, FKBP15, FLG2, FLI1, FMN1, FMNL2, FMNL3, FMO4, FMO5, FN1, FN3KRP, FNDC3B, FNDC7, FNTB, FOXA2, FOXD4L4, FOXP2, FOXRED2, FRG2C, FRMPD1, FRYL, FSIP2, FTSJ1, FTSJ3, FUT3, FUT5, FXR1, FZD1, GAA, GABRD, GAL3ST4, GALE, GALNT12, GALNT2, GANAB, GARIN3, GATM, GBA2, GBP3, GCAT, GCC2, GCGR, GDPGP1, GEMIN5, GFPT2, GFRA1, GGA1, GGT1, GIGYF1, GIMAP1, GIMAP8, GJA1, GJA5, GLB1, GLB1L3, GLI3, GLIS3, GLMP, GNL2, GOLGA3, GOLGA6L9, GON4L, GOPC, GORASP1, GOT1L1, GPAT2, GPC2, GPI, GPR137B, GPR151, GPR153, GPR155, GPR156, GPR161, GPRASP2, GPRC5B, GRAMD1B, GRAMD4, GREB1, GREB1L, GRID1, GRIK2, GRIK3, GRIN2B, GRIN2C, GRIN2D, GRIN3A, GRK1, GRM5, GRM6, GSS, GTF2E1, GTF2I, GTF2IRD2B, GTF3C1, GTF3C2, GTF3C3, GTPBP1, GTPBP3, GUCY1A2, GUCY2C, GUCY2D, H3C2, HAX1, HBG2, HCAR2, HCFC1, HDLBP, HEATR1, HEATR5A, HECTD1, HECW1, HECW2, HEG1, HELZ, HEPHL1, HEXA, HGH1, HHATL, HHIPL2, HHLA1, HIPK2, HIVEP2, HK1, HLA-C, HLA-F, HMBS, HMCN2, HMGXB3, HNRNPA2B1, HNRNPA3, HNRNPH2, HOMEZ, HOOK2, HOXA4, HOXB13, HPN, HRAS, HRC, HSF4, HSP90AA1, HSPBAP1, HTR3E, HUWE1, HVCN1, HYOU1, ICE1, IDO1, IER3, IFI16, IFITM10, IFNA7, IFNAR2, IGDCC4, IGF2R, IGFN1, IGSF21, IGSF3, IGSF9B, IKBIP, IKBKE, IL11RA, IL21R, IL27, IL4R, IL6R, IL6ST, ILF3, IMPG1, INPP5B, INPP5J, INSR, INTS3, INTS5, IPO13, IPO8, IQCE, IQGAP3, IQSEC2, IQSEC3, IQUB, IRF5, IRS4, ISOC1, ITGA10, ITGA11, ITGA2B, ITGAD, ITGAL, ITGAM, ITGB2, ITGB8, ITIH6, ITPR2, ITSN1, ITSN2, IWS1, IZUMO1, JADE3, JAG1, JARID2, JPH1, KAT6A, KAT8, KCNA4, KCNA5, KCND1, KCND2, KCND3, KCNH3, KCNH6, KCNH8, KCNMA1, KCNN3, KCNS2, KCNU1, KCTD10, KDM3A, KDM4E, KDM5A, KDM5B, KDM5C, KDM7A, KHK, KHSRP, KIAA0408, KIAA0825, KIAA1549L, KIAA1614, KIAA1958, KIDINS220, KIF12, KIF13A, KIF14, KIF17, KIF1B, KIF1C, KIF21A, KIF21B, KIF26B, KIF4A, KIF6, KIFAP3, KIFC1, KIFC3, KIR2DL1, KIR3DL1, KIR3DL2, KIR3DL3, KIRREL2, KISS1, KLC1, KLF11, KLF15, KLHDC4, KLHL1, KLHL14, KLHL38, KLK13, KLKB1, KMT2A, KMT2B, KMT2D, KNTC1, KPLCE, KREMEN1, KRI1, KRT17, KRT26, KRT37, KRT75, KRT82, KRT85, KRTAP10-11, KRTAP10-6, KRTAP10-9, KRTAP5-9, KY, LAMB2, LAMB3, LAMB4, LAMC1, LCMT2, LDLRAD3, LENG8, LGI2, LHX6, LILRA1, LILRA6, LILRB2, LIMK2, LIMS1, LIMS2, LIPH, LMOD1, LMOD3, LMTK2, LMX1B, LOXHD1, LOXL3, LPIN2, LPIN3, LRGUK, LRP3, LRP5, LRRC15, LRRC40, LRRC4B, LRRC4C, LRRC71, LRRC74B, LRRC8A, LRRC8E, LRRK1, LRTM3, LSM14B, LSM4, LTBP4, LTF, LTN1, LUZP1, LY75, LYPD5, LYSMD1, M1AP, MACC1, MADD, MAGEA12, MAGEC1, MAGI1, MAGI2, MAML2, MAMLD1, MAN1B1, MAN2A2, MAN2B1, MAN2B2, MAP10, MAP1A, MAP2K1, MAP2K7, MAP3K11, MAP3K14, MAP3K15, MAP3K3, MAP3K5, MAP3K6, MAP4, MAPKAP1, MAPKAPK2, MAPKBP1, MAPT, MASP2, MAST1, MAST4, MAT1A, MATCAP2, MBD3, MBOAT4, MBTPS1, MBTPS2, MCAT, MCF2, MCF2L, MCHR1, MCM3, MCM3AP, MCOLN1, MCRS1, MCTP1, MDGA1, MECOM, MED12, MED12L, MEGF11, METAP1D, METTL25B, MGRN1, MICAL3, MIIP, MISP, MKS1, MLH1, MLKL, MMEL1, MMP15, MMP17, MMP24, MNMIP1, MORC2, MOV10L1, MPG, MPP4, MPP7, MRC1, MRC2, MRGPRX3, MROH1, MROH2B, MROH5, MROH8, MRPL45, MRS2, MSH6, MTCL2, MTHFR, MTMR11, MTMR12, MTOR, MTR, MUC1, MUSK, MYBL2, MYBPC3, MYH10, MYH14, MYH15, MYH4, MYH7, MYLK, MYO10, MYO16, MYO18A, MYO1A, MYO1B, MYO1C, MYO1D, MYO1E, MYO9B, MYOC, MYOF, MYOT, MYRIP, MYT1, MYT1L, NAALADL2, NACAD, NAIP, NALCN, NAPA, NAV1, NAV3, NBN, NBPF11, NBPF12, NBPF14, NBPF9, NCAM1, NCAPD2, NCBP1, NCEH1, NCKAP5, NCOA3, NCOA6, NCSTN, NDP, NDRG1, NDRG4, NDUFS2, NEK10, NEK11, NELFCD, NELFE, NEMF, NES, NF1, NF2, NFASC, NFATC4, NFE2, NFE2L1, NFKB2, NGEF, NGLY1, NHSL2, NHSL3, NID1, NID2, NIN, NINL, NIPBL, NISCH, NIT2, NLRC5, NLRP1, NLRP5, NLRP7, NLRP8, NOL11, NOL4L, NOL8, NOMO1, NOMO3, NOS1, NOS1AP, NOTCH1, NOTCH3, NPAS2, NPAS3, NPAS4, NPL, NPY2R, NR1H2, NR3C2, NRDE2, NRSN2, NRXN2, NRXN3, NSFL1C, NT5E, NTF3, NTRK3, NUMA1, NUP153, NUP205, NUP62, NUTM2F, NWD1, NXN, NYNRIN, OCSTAMP, ODAD1, ODF2, OGG1, OIT3, OLFM1, OLFML3, OR10H1, OR10H2, OR11G2, OR14I1, OR1A1, OR2J2, OR2L8, OR2T1, OR2T3, OR2W3, OR2Z1, OR4C46, OR4D6, OR4K15, OR4M1, OR51Q1, OR5D14, OR5L2, OR5M1, OR6N1, OR6V1, OR8H2, OR8H3, ORC1, OTOA, OTUD7A, OTUD7B, P2RX2, P2RY1, P3H3, PABPN1L, PACS2, PACSIN2, PADI2, PAF1, PAFAH1B3, PALM, PALS1, PAMR1, PANK2, PANK4, PARP14, PARP3, PAX3, PAXIP1, PBRM1, PBXIP1, PC, PCBP4, PCCB, PCDH10, PCDH11X, PCDH19, PCDHA10, PCDHA12, PCDHA4, PCDHA7, PCDHA8, PCDHB10, PCDHB12, PCDHB14, PCDHB6, PCDHB8, PCDHB9, PCDHGA3, PCDHGA4, PCDHGC4, PCDHGC5, PCF11, PCK2, PCMTD2, PCSK7, PCYOX1, PDCD7, PDE11A, PDE2A, PDE3A, PDE3B, PDE6B, PDE6C, PDILT, PDPR, PDRG1, PDZD4, PDZRN3, PEAK1, PEAR1, PEG3, PELI1, PER1, PEX6, PF4V1, PFKP, PGF, PGK2, PGS1, PHACTR1, PHACTR4, PHC3, PHEX, PHF2, PHKA2, PHLPP1, PHLPP2, PI15, PI4K2A, PI4KA, PI4KB, PIGR, PIGT, PIK3C2B, PIK3R2, PIK3R3, PINK1, PIP5K1A, PJA1, PKD1L2, PKD2L1, PKDREJ, PKHD1, PKP3, PLA2G2F, PLCE1, PLCG2, PLCH1, PLCL1, PLEKHA4, PLEKHA6, PLEKHD1, PLEKHG1, PLEKHG2, PLIN4, PLXNA2, PLXNA3, PLXNB2, PLXNB3, PLXNC1, PM20D2, PMS2, PNLIPRP3, PNPLA6, POGZ, POLD1, POLR1B, POLR2A, POLR3E, POM121, POMGNT1, POMT1, PON1, POP1, POTEB3, POTEE, POTEF, POTEG, POTEM, POU3F4, PPAN-P2RY11, PPFIA4, PPM1B, PPP1R10, PPP1R12B, PPP1R13L, PPP1R15A, PPP1R1B, PPP1R9B, PPP2R3A, PPP2R5B, PRAMEF14, PRAMEF17, PRAMEF18, PRAMEF4, PRAMEF7, PRB2, PRB3, PRDM15, PRDM2, PRDM7, PRDM9, PREX2, PRF1, PRG2, PRICKLE1, PRKAR2A, PRMT8, PRPF40A, PRPF6, PRPF8, PRR11, PRR14L, PRR23B, PRRC2B, PRRC2C, PRRT3, PRRT4, PRSS1, PRSS35, PRX, PSG3, PSG4, PSG6, PSG7, PSMC3, PSMC4, PSPC1, PTCD1, PTDSS2, PTGES3L-AARSD1, PTK2, PTPN14, PTPN18, PTPN21, PTPN23, PTPRA, PTPRB, PTPRE, PTPRF, PTPRT, PUS7, PXDN, PXDNL, PXYLP1, PYGB, PYGO2, PZP, QKI, QRICH2, QSOX1, QSOX2, RAB3GAP2, RAB40AL, RABEP2, RABGAP1L, RAD21, RAD23A, RAD54L2, RALBP1, RANBP17, RANBP2, RAPGEF1, RARRES1, RASA3, RB1, RBM12B, RBM14, RBM24, RBM27, RBMXL1, RC3H1, RCAN1, RCAN2, RECK, RERE, REV1, RFC1, RFPL4A, RFPL4AL1, RFX1, RFX5, RFX8, RGPD4, RGPD8, RGSL1, RHO, RIGI, RIMBP2, RIMBP3, RIMS2, RIT1, RLIM, RMDN2, RMDN3, RMND1, RNF10, RNF126, RNF19A, RNF220, RNF32, RNF40, RNF8, RNPEP, ROBO1, ROBO3, ROCK1, ROS1, RPGR, RPGRIP1, RPL35, RPL3L, RPRD2, RPS2, RPS6KA2, RPTN, RPTOR, RRAGD, RSAD1, RTL1, RTN3, RUFY1, RUNX1, RUNX1T1, RUSC1, RUSC2, S100A3, SACK1A, SAE1, SAFB, SAFB2, SAG, SALL1, SAMD4A, SAMD9, SANBR, SATL1, SBNO1, SBNO2, SBSN, SCAF11, SCARB1, SCN11A, SCN5A, SCNN1D, SCPEP1, SCRIB, SCUBE2, SCYL1, SDCBP2, SDF4, SEC13, SEC16B, SEC23B, SEC24B, SEC31A, SEL1L, SEMA3A, SEMA4A, SERINC2, SERPINA11, SERPINB3, SERPINE1, SETBP1, SETD2, SETD7, SETDB1, SEZ6L, SF1, SF3A1, SF3B2, SF3B3, SGPP1, SGSM1, SH3BP5, SH3D19, SH3KBP1, SHANK1, SHANK2, SHKBP1, SHPRH, SHROOM2, SIGLEC15, SIGLEC8, SIGLEC9, SIM1, SIPA1, SIPA1L1, SIPA1L2, SKIC2, SKIDA1, SLC12A3, SLC12A5, SLC12A7, SLC13A5, SLC17A4, SLC18A3, SLC18B1, SLC1A7, SLC22A7, SLC23A1, SLC24A1, SLC25A16, SLC25A20, SLC25A25, SLC25A31, SLC2A10, SLC2A9, SLC35F3, SLC36A2, SLC37A1, SLC37A2, SLC38A1, SLC39A1, SLC39A5, SLC44A1, SLC45A2, SLC45A4, SLC4A10, SLC4A11, SLC4A3, SLC4A5, SLC4A7, SLC52A1, SLC5A6, SLC5A9, SLC6A2, SLC6A3, SLC6A8, SLC8A2, SLC9A6, SLC9A7, SLC9A8, SLCO2A1, SLCO4A1, SLFN13, SLU7, SMARCA2, SMARCA4, SMARCB1, SMARCC1, SMARCC2, SMARCE1, SMCR8, SMURF2, SNAP91, SND1, SNRNP200, SNRPA, SNTG2, SNX17, SORCS1, SOS1, SOX10, SOX13, SOX15, SP1, SPAST, SPATA31C1, SPATA31C2, SPATA31F1, SPATA31G1, SPATA31H1, SPEF2, SPG7, SPHKAP, SPI1, SPICE1, SPIDR, SPINK5, SPMIP8, SPNS2, SPPL2B, SPRED1, SPTY2D1, SRGAP2, SRL, SRPK1, SRRM4, SRSF7, SSC5D, SSRP1, SSTR4, SSUH2, ST18, ST8SIA6, STAG1, STAG3, STARD7, STARD8, STARD9, STK10, STK31, STK36, STS, STT3B, STX8, SUCO, SUGCT, SULF2, SUN5, SUPT5H, SVOPL, SWT1, SYCE1, SYDE1, SYK, SYMPK, SYN1, SYN3, SYNDIG1, SYNE3, SYNE4, SYNGAP1, SYNPO2L, SYT11, SYTL2, TACC3, TAF6, TAGLN2, TANC1, TAOK2, TARBP2, TARS2, TARS3, TAS1R2, TBATA, TBC1D10A, TBC1D12, TBC1D13, TBC1D22B, TBC1D4, TBCCD1, TBK1, TBL2, TBL3, TBX3, TCF20, TCF3, TCF7L1, TCHHL1, TDRD12, TDRD5, TDRD7, TDRD9, TEAD2, TECPR2, TEKT5, TELO2, TENM2, TENM3, TEP1, TESC, TET3, TEX11, TFDP1, TGM2, THADA, THBS2, THOP1, THRAP3, THSD4, THSD7A, THSD7B, TIAM2, TIMM8B, TJP1, TJP2, TLCD1, TLN1, TM4SF1, TMC2, TMC3, TMC8, TMCC1, TMCO1, TMCO4, TMEM120A, TMEM132A, TMEM132C, TMEM18, TMEM59L, TMEM65, TMEM68, TMEM82, TMEM89, TMPO, TMPRSS7, TNFSF14, TNIK, TNIP1, TNK1, TNN, TNNI3, TNRC6B, TNRC6C, TNS3, TONSL, TOP3A, TOP6BL, TOPAZ1, TOPBP1, TP53, TP53BP2, TPO, TPP1, TPR, TPST2, TRABD2A, TRAF7, TRAK2, TRAPPC10, TRAPPC9, TRAT1, TRDN, TREML2, TRERF1, TRH, TRIM28, TRIM41, TRIM58, TRIM67, TRIP10, TRIT1, TRMT61B, TRO, TRPC7, TRPM1, TRPM6, TRPS1, TRPV2, TRPV3, TRPV6, TRRAP, TSC2, TSKS, TSLIG3A, TSNAXIP1, TSPAN2, TSPAN31, TSPYL2, TTBK1, TTC21A, TTC28, TTC3, TTC7B, TTF1, TTLL3, TTLL7, TUBA3E, TUBB8, TULP4, TXLNG, TYK2, TYRO3, UACA, UBAP2, UBE2O, UBE2Q1, UBR5, UBTF, UBXN11, UCK2, UCP2, UGT2B10, UGT2B11, UGT2B4, ULK1, UNC13A, UNC13D, UNC5C, UNC5D, UNC80, UPF2, UPF3B, URB1, UROC1, USE1, USP10, USP19, USP20, USP21, USP24, USP34, USP36, USP39, USP42, USP51, USP9X, VANGL2, VAV1, VCL, VDAC1, VILL, VIPR1, VLDLR, VN1R2, VPS33B, VPS4B, VPS9D1, VRK2, VSTM5, VWA2, VWA3B, VWA7, VWDE, WASL, WDFY4, WDR47, WDR49, WDR6, WDR62, WDR87, WDR88, WDTC1, WFDC5, WHAMM, WIPF1, WLS, WNK1, WSB1, WSCD2, WWC3, XAF1, XCR1, XPNPEP2, XRCC1, YIF1B, YLPM1, YME1L1, YTHDF1, YTHDF3, YY1AP1, ZBTB22, ZBTB40, ZC3H11A, ZC3H13, ZC3H18, ZC3H4, ZC3H7A, ZCCHC8, ZCWPW1, ZDHHC13, ZDHHC16, ZEB2, ZFP64, ZFPM2, ZFR, ZFYVE1, ZGRF1, ZHX3, ZIK1, ZIM3, ZMYND8, ZNF100, ZNF106, ZNF117, ZNF16, ZNF180, ZNF181, ZNF182, ZNF236, ZNF257, ZNF28, ZNF281, ZNF326, ZNF329, ZNF365, ZNF394, ZNF407, ZNF415, ZNF423, ZNF473, ZNF502, ZNF518A, ZNF526, ZNF534, ZNF536, ZNF541, ZNF571, ZNF586, ZNF594, ZNF600, ZNF608, ZNF609, ZNF615, ZNF626, ZNF628, ZNF671, ZNF676, ZNF687, ZNF705A, ZNF710, ZNF732, ZNF773, ZNF780A, ZNF800, ZNF813, ZNF821, ZNF835, ZNF844, ZNF846, ZNF878, ZNF91, ZNFX1, ZSCAN5A, ZSCAN5B, ZSWIM8, ZXDC
Column: 10552_2022_1574_MOESM4_ESM.xlsx-Table_S3-Unnamed_2
Caption: Supplementary file4 (XLSX 243 kb)

Paper: PMC9085672 (part 1 of 2)
